Paper: PMC9813473
Gene lists read by software from the paper's tables and supplementary files (Rummagene). Names were converted to human gene symbols, whatever the organism studied; row order is not kept.

Column: br-18-02-01596.nxml--Gene_direction
Caption: a total of 13 hub genes were selected. These 13 genes are listed in **Table IV**  Functional roles of 13 hub genes with degree ≥10PTPRCPDGFRATLR1CASQ2BOCTGFBIKLRD1ADAP2ITGA4ENPP3MT1XIGSF10CRYAB
Genes (6): KLRD1 PDGFRA TGFBI MT1X PTPRC GAPDH

Column: br-18-02-01596.nxml--Gene_symbol
Caption: a total of 13 hub genes were selected. These 13 genes are listed in **Table IV**  Functional roles of 13 hub genes with degree ≥10PTPRCPDGFRATLR1CASQ2BOCTGFBIKLRD1ADAP2ITGA4ENPP3MT1XIGSF10CRYAB
Genes (13): PTPRC BOC ITGA4 CRYAB PDGFRA MT1X KLRD1 CASQ2 TGFBI IGSF10 ADAP2 TLR1 ENPP3
